Paper: PMC11309398 (part 5 of 5)
Source: Rummagene, which extracts columns of genes from supplementary tables. Genes are given as human symbols even where the study used another organism, and not in the table's order.

Column: pgen.1011359.s048.xlsx-Sheet1-Gene
Genes (245): AASS, AATF, ABCA10, ADARB1, ADCY1, ADGRB3, ADPGK, AKT2, ANKIB1, ANKS1B, ANO4, APBB2, APPL1, ARB2A, ARCN1, ARFGEF2, ARHGAP26, ARL13B, ARL3, ASH1L, ASPH, ATE1, ATP5F1C, ATP8A1, ATRNL1, ATXN1, ATXN10, BEND6, BICD1, BMAL2, BMPR2, CACNG3, CADPS, CADPS2, CAPRIN1, CARF, CBFA2T2, CCDC91, CCNY, CCSER2, CDC42BPA, CDK8, CDKAL1, CDYL, CEP126, CEP83, CGNL1, CHD6, CNOT10, CNTNAP5, COG6, COP1, CPEB3, CPEB4, CREBRF, CSNK1G3, CTNNA2, CWC27, DCUN1D4, DGKB, DGKI, DLGAP1, DPYD, DRC1, DTNA, DYNC1I1, DYNC1LI1, DYNC2H1, ECPAS, ELAVL2, ELP3, ERC2, EXOC6, FAF1, FAM120A, FAM135A, FBXL17, FBXL4, FBXO38, FCHO2, FMN1, FMNL2, FSIP1, FTO, FUT8, GALNT13, GCLM, GLS, GNAQ, GPBP1, GUCY1A1, HDAC9, HMGCS1, HOMER1, HP1BP3, HTT, HUWE1, ICA1, IPO9, KATNAL1, KCNN2, KHDRBS3, KITLG, KLHL24, LRCH3, LRP6, LRRC7, MACF1, MAN1A2, MANBA, MAPK1, MAPK4, MBOAT2, MED13, MIGA1, MINDY3, MTCL1, MTM1, MVB12B, MYCBP2, NALCN, NCOA3, NEK1, NELL2, NFIB, NNT, NPAS3, NTRK2, NTRK3, NUP42, OAT, ORC4, PAPSS1, PARP8, PCCA, PCM1, PCNX2, PEX5L, PHF21A, PICALM, PIK3C3, PITPNB, PKN2, POLI, PPP4R1, PPP4R3A, PPP6R2, PPWD1, PRKACB, PSD3, PSMB1, PTGR1, PTK2, PTN, PTPRM, RAB6A, RAP1B, RAPGEF5, RASA1, RBM33, RC3H1, REPS2, RERE, RFC1, RGPD8, RHBDD1, RIMS1, RIMS2, RIPK1, RNF111, RNF169, RNGTT, RPAP2, RPS6KC1, RSRC2, RUSC2, RYR2, SATB2, SCLT1, SEC24B, SEC63, SETD3, SFMBT2, SGMS1, SGPL1, SH3KBP1, SKAP2, SLC16A10, SLC25A16, SLC2A13, SLC38A6, SLC39A8, SLC4A10, SLC8A1, SLC8A2, SLCO1A2, SMARCA5, SMURF2, SNTG1, SORBS1, SORCS1, SPHKAP, SPIDR, SPPL3, ST3GAL6, ST6GAL2, ST7L, STAG1, STAMBPL1, STARD3NL, STAU1, STK39, STX6, STXBP5L, TARBP1, TBC1D12, TCEANC, TDRD3, TERF2, TMEM161B, TMEM245, TNIK, TRIM33, TRPC1, TTC39C, TTLL1, TTLL11, UBE2Q2, UBQLN1, UBR3, UBR5, UGGT2, UNC79, USP45, USP7, VDAC3, WDR1, YAF2, ZBTB35, ZBTB44, ZC3H6, ZC3HC1, ZGRF1, ZNF346, ZNF609
